Paper: PMC6731210 (part 8 of 8)
Source: Rummagene, which extracts columns of genes from supplementary tables. Genes are given as human symbols even where the study used another organism, and not in the table's order.

Column: mmc3.xlsx-fdr_mf_pp-Unnamed_14
Caption: BiNGO analysis of enriched DEGs
Genes (6): PLEKHG2, CAMK2N2, MTERF1, PXN, MYPOP, MAGEA1

Column: mmc3.xlsx-fdr_mf_pp-Unnamed_16
Caption: BiNGO analysis of enriched DEGs
Genes (7): PKNOX1, DTX3L, RBPMS, DGLUCY, ARHGAP18, CLASRP, CCDC97

Column: mmc3.xlsx-fdr_mf_pp-Unnamed_17
Caption: BiNGO analysis of enriched DEGs
Genes (6): GFPT2, FBLN1, COL25A1, MSX1, MNX1, MTERF1

Column: mmc3.xlsx-fdr_mf_pp-Unnamed_18
Caption: BiNGO analysis of enriched DEGs
Genes (7): SERINC2, HES6, CD55, ARHGAP17, LANCL1, NEK6, HOXB9

Column: mmc3.xlsx-fdr_mf_pp-Unnamed_19
Caption: BiNGO analysis of enriched DEGs
Genes (6): SLC35E2B, MICB, ZNF283, GPR161, SRD5A3, COBL

Column: mmc3.xlsx-fdr_mf_pp-Unnamed_20
Caption: BiNGO analysis of enriched DEGs
Genes (6): NEK7, IL32, PARD3, DTX4, STARD8, RTN4RL2

Column: mmc3.xlsx-fdr_mf_pp-Unnamed_21
Caption: BiNGO analysis of enriched DEGs
Genes (8): SPRYD4, FIBCD1, SEZ6L2, PXDC1, PRR7, HECW2, HAUS5, HTR1D

Column: mmc3.xlsx-fdr_mf_pp-Unnamed_22
Caption: BiNGO analysis of enriched DEGs
Genes (8): RABL2B, PSCA, CACNA2D3, CCNL2, MAP1A, CAVIN1, DUSP23, CPLX1

Column: mmc3.xlsx-fdr_mf_pp-Unnamed_23
Caption: BiNGO analysis of enriched DEGs
Genes (7): YME1L1, FBLN5, FUZ, MTCL1, NEMP2, GCH1, SETMAR

Column: mmc3.xlsx-fdr_mf_pp-Unnamed_25
Caption: BiNGO analysis of enriched DEGs
Genes (8): CAVIN3, SOWAHC, ARHGAP12, ALG10B, TMEM80, EEF2, DNAJC6, IER5

Column: mmc3.xlsx-fdr_mf_pp-Unnamed_26
Caption: BiNGO analysis of enriched DEGs
Genes (5): RPL37A, ASF1B, EML1, RFTN1, ARHGAP21

Column: mmc3.xlsx-fdr_mf_pp-Unnamed_28
Caption: BiNGO analysis of enriched DEGs
Genes (5): DDIT4, FBXO30, FTCDNL1, CATSPER1, PDZD4

Column: mmc3.xlsx-fdr_mf_pp-Unnamed_29
Caption: BiNGO analysis of enriched DEGs
Genes (7): HRH1, AKR1C2, HSPB3, NFAT5, TMEM79, ZNF397, TMEM52B

Column: mmc3.xlsx-fdr_mf_pp-Unnamed_30
Caption: BiNGO analysis of enriched DEGs
Genes (7): DPP7, VEGFC, DMKN, SLC24A1, FEZ2, PHYKPL, NFKB2

Column: mmc3.xlsx-fdr_mf_pp-Unnamed_31
Caption: BiNGO analysis of enriched DEGs
Genes (5): SCIN, LUZP2, PLEKHA6, IGSF10, ARRDC3

Column: mmc3.xlsx-fdr_mf_pp-Unnamed_32
Caption: BiNGO analysis of enriched DEGs
Genes (7): ORAI1, SEH1L, SEMA3D, MLXIPL, MTUS1, ZMAT3, PLEKHA7

Column: mmc3.xlsx-fdr_mf_pp-Unnamed_33
Caption: BiNGO analysis of enriched DEGs
Genes (8): HEBP2, CFH, TMEM80, RIT1, IDNK, COBLL1, RGCC, CEBPG

Column: mmc3.xlsx-fdr_mf_pp-Unnamed_36
Caption: BiNGO analysis of enriched DEGs
Genes (6): PLAC8, TUBGCP6, CGGBP1, NUDT8, PRR5L, ANKZF1

Column: mmc3.xlsx-fdr_mf_pp-Unnamed_37
Caption: BiNGO analysis of enriched DEGs
Genes (5): GAREM2, CRACR2B, OPTN, XK, TGFB2

Column: mmc3.xlsx-fdr_mf_pp-Unnamed_38
Caption: BiNGO analysis of enriched DEGs
Genes (6): FLRT2, DPY19L3, ACBD5, HPSE, PPP1R3F, ATF3

Column: mmc3.xlsx-fdr_mf_pp-Unnamed_39
Caption: BiNGO analysis of enriched DEGs
Genes (6): STK17A, TERT, ATF4, EXO5, LMF2, PTCH1

Column: mmc3.xlsx-fdr_mf_pp-Unnamed_40
Caption: BiNGO analysis of enriched DEGs
Genes (6): SMIM10, CHST11, HACD1, BCAR3, EPHX2, NEDD4

Column: mmc3.xlsx-fdr_mf_pp-Unnamed_41
Caption: BiNGO analysis of enriched DEGs
Genes (7): TTYH3, DDIT4, TTC3, CNPPD1, ONECUT2, THSD4, ARHGAP27

Column: mmc3.xlsx-fdr_mf_pp-Unnamed_42
Caption: BiNGO analysis of enriched DEGs
Genes (8): ZNF273, EID2B, TMEM79, S100A16, CACHD1, P2RY6, ITGB5, ARHGAP26

Column: mmc3.xlsx-fdr_mf_pp-Unnamed_43
Caption: BiNGO analysis of enriched DEGs
Genes (6): ITGB4, RAD21, LXN, SMAD6, NEK10, RAB26

Column: mmc3.xlsx-fdr_mf_pp-Unnamed_44
Caption: BiNGO analysis of enriched DEGs
Genes (7): SVBP, IDNK, LDHD, MTCL1, KIAA1958, CRABP2, ACSF2

Column: mmc3.xlsx-fdr_mf_pp-Unnamed_45
Caption: BiNGO analysis of enriched DEGs
Genes (7): PLEK2, FHL3, PLA2G3, BCAS4, MAMLD1, ZNF503, ARHGAP33

Column: mmc3.xlsx-fdr_mf_pp-Unnamed_46
Caption: BiNGO analysis of enriched DEGs
Genes (7): DCAF10, PDGFA, CD83, BLTP3A, CHST13, NR4A2, ECE1

Column: mmc3.xlsx-fdr_mf_pp-Unnamed_47
Caption: BiNGO analysis of enriched DEGs
Genes (7): NFKBIA, CGA, PROSER2, DCLRE1C, LYPD3, ARRB1, RAB28

Column: mmc3.xlsx-fdr_mf_pp-Unnamed_48
Caption: BiNGO analysis of enriched DEGs
Genes (5): GATA3, CAMSAP3, ZNF146, BAK1, GDA

Column: mmc3.xlsx-fdr_mf_pp-Unnamed_49
Caption: BiNGO analysis of enriched DEGs
Genes (7): CCN5, PLEKHH1, PAGE1, OTULINL, NR4A1, CCDC197, S100A11

Column: mmc3.xlsx-fdr_mf_pp-Unnamed_50
Caption: BiNGO analysis of enriched DEGs
Genes (7): TMEM255B, FTCDNL1, SEPSECS, TUB, S100A10, ZC3HAV1, PLAT

Column: mmc3.xlsx-fdr_mf_pp-Unnamed_51
Caption: BiNGO analysis of enriched DEGs
Genes (6): MDK, IQGAP2, PHC2, FER, PPIL2, HACD1

Column: mmc3.xlsx-fdr_mf_pp-Unnamed_52
Caption: BiNGO analysis of enriched DEGs
Genes (7): GATA2, IRX5, PHC1, TMEM87B, SMKR1, TP53I3, KLHL35

Column: mmc3.xlsx-fdr_mf_pp-Unnamed_54
Caption: BiNGO analysis of enriched DEGs
Genes (6): ZNF26, SMOX, TMEM117, DNAH17, ACTG2, SMIM19

Column: mmc3.xlsx-fdr_mf_pp-Unnamed_55
Caption: BiNGO analysis of enriched DEGs
Genes (8): SEH1L, TGM1, EXO5, COBL, CHKA, PXMP4, DEDD2, TXNRD1

Column: mmc3.xlsx-fdr_mf_pp-Unnamed_56
Caption: BiNGO analysis of enriched DEGs
Genes (7): CDC42BPG, ST13, HMG20B, RGS2, CFH, TENT5B, C3

Column: mmc3.xlsx-fdr_mf_pp-Unnamed_57
Caption: BiNGO analysis of enriched DEGs
Genes (8): DDHD2, CES4A, TGFBI, TRIM69, CCND1, HOMER2, IGSF3, UGT8

Column: mmc3.xlsx-fdr_mf_pp-Unnamed_58
Caption: BiNGO analysis of enriched DEGs
Genes (7): SMIM10, RHOT2, KLF4, NEMP2, PLK2, PLAU, CLASRP

Column: mmc3.xlsx-fdr_mf_pp-Unnamed_59
Caption: BiNGO analysis of enriched DEGs
Genes (6): SAE1, KIF5B, RDH10, FZD7, ASS1, EDIL3

Column: mmc3.xlsx-fdr_mf_pp-Unnamed_60
Caption: BiNGO analysis of enriched DEGs
Genes (6): NEO1, MCAT, WWC3, EPB41L2, PNRC2, LRP10

Column: mmc3.xlsx-fdr_mf_pp-Unnamed_61
Caption: BiNGO analysis of enriched DEGs
Genes (6): P2RX6, THAP10, ENPP1, GRSF1, EID2B, TRAPPC6B

Column: mmc3.xlsx-fdr_mf_pp-Unnamed_62
Caption: BiNGO analysis of enriched DEGs
Genes (6): P2RX4, FGFR3, RXYLT1, AFMID, HELZ2, NFATC4

Column: mmc3.xlsx-fdr_mf_pp-Unnamed_63
Caption: BiNGO analysis of enriched DEGs
Genes (5): SLC16A13, CRACR2B, FGFR1, BCAS4, VAPA

Column: mmc3.xlsx-fdr_mf_pp-Unnamed_65
Caption: BiNGO analysis of enriched DEGs
Genes (8): KLF9, SULT1A2, PXYLP1, FOSL1, TMEM255B, TGM2, TSPAN9, DOCK6

Column: mmc3.xlsx-fdr_mf_pp-Unnamed_66
Caption: BiNGO analysis of enriched DEGs
Genes (6): MNS1, EHD2, ITGA2, KDM5B, ENPP7, ABCA2

Column: mmc3.xlsx-fdr_mf_pp-Unnamed_67
Caption: BiNGO analysis of enriched DEGs
Genes (6): MCTP1, SPACA6, HEXIM2, FA2H, PLEK2, TMOD1

Column: mmc3.xlsx-fdr_mf_pp-Unnamed_68
Caption: BiNGO analysis of enriched DEGs
Genes (8): PDGFRB, CUEDC1, SOWAHC, ESF1, PPP5C, PMM1, FAM43A, SMIM19

Column: mmc3.xlsx-fdr_mf_pp-Unnamed_69
Caption: BiNGO analysis of enriched DEGs
Genes (7): SPACA9, JUP, MEX3A, NVL, VEZF1, TLL1, SPINK4

Column: mmc3.xlsx-fdr_mf_pp-Unnamed_70
Caption: BiNGO analysis of enriched DEGs
Genes (8): FOLR1, SLC6A9, NEBL, TMEM45A, TRMT1L, FOXL2, OSR2, HSPB8

Column: mmc3.xlsx-fdr_mf_pp-Unnamed_71
Caption: BiNGO analysis of enriched DEGs
Genes (7): NCAPH2, MYORG, PROSER3, ADI1, TNFRSF1B, SCARA3, LUZP2

Column: mmc3.xlsx-fdr_mf_pp-Unnamed_72
Caption: BiNGO analysis of enriched DEGs
Genes (6): CCDC61, ABRAXAS1, MORC4, SLC2A3, CES4A, TNFSF9

Column: mmc3.xlsx-fdr_mf_pp-Unnamed_73
Caption: BiNGO analysis of enriched DEGs
Genes (5): CARMIL2, YBX2, NR2F1, SLC25A16, TPRA1

Column: mmc3.xlsx-fdr_mf_pp-Unnamed_74
Caption: BiNGO analysis of enriched DEGs
Genes (6): HSPB3, IL4R, PRR5L, NCAPH2, FN1, IFI27L2

Column: mmc3.xlsx-fdr_mf_pp-Unnamed_75
Caption: BiNGO analysis of enriched DEGs
Genes (5): VIPR2, HOXD9, ADPRHL1, SLC2A6, EIF2AK2

Column: mmc3.xlsx-fdr_mf_pp-Unnamed_76
Caption: BiNGO analysis of enriched DEGs
Genes (7): CKS1B, MSX2, SPACA6, MRPL23, IFI44, HOXD8, ZMYND8

Column: mmc3.xlsx-fdr_mf_pp-Unnamed_77
Caption: BiNGO analysis of enriched DEGs
Genes (7): HSF2BP, AIF1L, ADA, IRF2BPL, SCARA5, LMF2, SLC25A4

Column: mmc3.xlsx-fdr_mf_pp-Unnamed_78
Caption: BiNGO analysis of enriched DEGs
Genes (7): TNFRSF21, SPINK6, ANKEF1, COL1A1, DHTKD1, DDX60L, CEP89

Column: mmc3.xlsx-fdr_mf_pp-Unnamed_79
Caption: BiNGO analysis of enriched DEGs
Genes (7): OASL, FERMT1, CDK16, IFIT1, CERS1, TMEM201, TMOD3

Column: mmc3.xlsx-fdr_mf_pp-Unnamed_81
Caption: BiNGO analysis of enriched DEGs
Genes (7): LYPD6B, KIAA0930, HEBP2, CDKN1A, FCHO1, PPP1R15A, LMTK2

Column: mmc3.xlsx-fdr_mf_pp-Unnamed_82
Caption: BiNGO analysis of enriched DEGs
Genes (8): SEPTIN6, TGFB1I1, LYPD6B, SPATS2L, RPS16, PALMD, SLC30A1, PPP1R15B

Column: mmc3.xlsx-fdr_mf_pp-Unnamed_83
Caption: BiNGO analysis of enriched DEGs
Genes (7): FAT1, COL15A1, DPF1, LPCAT1, MR1, SPRED1, MCRIP1

Column: mmc3.xlsx-fdr_mf_pp-Unnamed_84
Caption: BiNGO analysis of enriched DEGs
Genes (8): KYNU, PDK4, PSMG1, KYAT1, FAM241B, TMEM182, PCOLCE2, PDGFRL

Column: mmc3.xlsx-fdr_mf_pp-Unnamed_85
Caption: BiNGO analysis of enriched DEGs
Genes (6): MID2, PPM1L, MAGEA1, SVBP, SENP8, FMN2

Column: mmc3.xlsx-fdr_mf_pp-Unnamed_87
Caption: BiNGO analysis of enriched DEGs
Genes (5): FERMT2, FLOT1, USH1C, DCAF10, GLI3

Column: mmc3.xlsx-fdr_mf_pp-Unnamed_88
Caption: BiNGO analysis of enriched DEGs
Genes (8): GLUL, CASP1, EEIG2, DZIP3, FERMT2, TUB, PLAAT3, PPM1H

Column: mmc3.xlsx-fdr_mf_pp-Unnamed_89
Caption: BiNGO analysis of enriched DEGs
Genes (5): SOX4, NTN4, PDE4A, CSRP2, TECPR1

Column: mmc3.xlsx-fdr_mf_pp-Unnamed_90
Caption: BiNGO analysis of enriched DEGs
Genes (5): POLI, IQANK1, UBL3, LENG8, HNRNPUL1

Column: mmc3.xlsx-fdr_mf_pp-Unnamed_91
Caption: BiNGO analysis of enriched DEGs
Genes (6): FURIN, DOK4, PROSER2, TSPAN15, CHL1, DYNC2H1

Column: mmc3.xlsx-fdr_mf_pp-Unnamed_92
Caption: BiNGO analysis of enriched DEGs
Genes (7): ADAM12, ABCC4, ADGRD1, ADAMTSL4, ZNF250, IL15RA, LRP3

Column: mmc3.xlsx-fdr_mf_pp-Unnamed_93
Caption: BiNGO analysis of enriched DEGs
Genes (5): SCNN1A, USP48, MYO15B, ZBTB45, TRIM2

Column: mmc3.xlsx-fdr_mf_pp-Unnamed_94
Caption: BiNGO analysis of enriched DEGs
Genes (7): INAFM1, C1QTNF6, EGFL7, CEP89, EEF1A2, SRI, TMEM52B

Column: mmc3.xlsx-fdr_mf_pp-Unnamed_95
Caption: BiNGO analysis of enriched DEGs
Genes (8): PRKAG2, ACSL1, SAMTOR, CXXC5, KLF13, WDFY1, PEA15, GSDME

Column: mmc3.xlsx-fdr_mf_pp-Unnamed_96
Caption: BiNGO analysis of enriched DEGs
Genes (6): ARRDC3, TSNARE1, TMEM52, SMKR1, RBPMS2, SLC25A27

Column: mmc3.xlsx-fdr_mf_pp-Unnamed_97
Caption: BiNGO analysis of enriched DEGs
Genes (6): P3H2, ZNF45, MZF1, PDE4D, TIMP3, SLC25A29

Column: mmc3.xlsx-fdr_mf_pp-Unnamed_98
Caption: BiNGO analysis of enriched DEGs
Genes (8): FCHO1, GPR137, ESF1, TENM3, HOXC13, RNF208, CIBAR1, MTUS1

Column: mmc3.xlsx-fdr_mf_pp-Unnamed_99
Caption: BiNGO analysis of enriched DEGs
Genes (7): KRT7, SIDT2, RNF150, NOP53, ARAP3, IFI16, EFCAB7

Column: mmc3.xlsx-fdr_mf_pp-Unnamed_100
Caption: BiNGO analysis of enriched DEGs
Genes (7): MED16, SLITRK4, GNAZ, MYORG, CPT1C, LSR, CIC

Column: mmc3.xlsx-fdr_mf_pp-Unnamed_101
Caption: BiNGO analysis of enriched DEGs
Genes (6): JPH1, LSS, PKDCC, MIA2, CCDC61, ELAPOR1

Column: mmc3.xlsx-fdr_mf_pp-Unnamed_102
Caption: BiNGO analysis of enriched DEGs
Genes (8): IGF2BP1, DNM1, LITAF, PSMD11, VPS35L, BICDL1, MAPK8IP1, TIMP4

Column: mmc3.xlsx-fdr_mf_pp-Unnamed_103
Caption: BiNGO analysis of enriched DEGs
Genes (7): VSIR, TMEM52, SH3BP5, RUNX1, NNMT, DNM3, SERPINB1

Column: mmc3.xlsx-fdr_mf_pp-Unnamed_104
Caption: BiNGO analysis of enriched DEGs
Genes (7): TMEM182, GRAMD2B, LATS2, ARHGEF25, HLA-E, MYPN, CCL2

Column: mmc3.xlsx-fdr_mf_pp-Unnamed_105
Caption: BiNGO analysis of enriched DEGs
Genes (6): E2F5, ANXA3, KLHL15, VSIR, LRRC1, CARHSP1

Column: mmc3.xlsx-fdr_mf_pp-Unnamed_106
Caption: BiNGO analysis of enriched DEGs
Genes (7): POR, OAS1, PTMS, PANX1, SLC2A13, HTRA3, RILP

Column: mmc3.xlsx-fdr_mf_pp-Unnamed_107
Caption: BiNGO analysis of enriched DEGs
Genes (7): ATP9A, TRAPPC6B, TESC, KATNAL2, EEIG2, NPR3, PANX2

Column: mmc3.xlsx-fdr_mf_pp-Unnamed_108
Caption: BiNGO analysis of enriched DEGs
Genes (6): EHHADH, E2F7, NHSL1, SLC1A1, TNNC1, BLTP3A

Column: mmc3.xlsx-fdr_mf_pp-Unnamed_109
Caption: BiNGO analysis of enriched DEGs
Genes (7): UBL3, TLN2, SH2B1, ITPK1, OAS3, KLHL17, JPH3

Column: mmc3.xlsx-fdr_mf_pp-Unnamed_110
Caption: BiNGO analysis of enriched DEGs
Genes (6): PRSS16, NUDCD1, CYB5B, HEY1, TLN1, COL6A1

Column: mmc3.xlsx-fdr_mf_pp-Unnamed_111
Caption: BiNGO analysis of enriched DEGs
Genes (7): OBSL1, GLIPR2, PAX6, FLVCR1, PXYLP1, PCDH7, SLC1A3

Column: mmc3.xlsx-fdr_mf_pp-Unnamed_112
Caption: BiNGO analysis of enriched DEGs
Genes (6): KLHL13, TCP11L1, STING1, PTGES, C1QTNF6, MNS1

Column: mmc3.xlsx-fdr_mf_pp-Unnamed_113
Caption: BiNGO analysis of enriched DEGs
Genes (7): OLR1, TCP11L1, SLC1A5, MCTP2, SLC22A4, CDYL2, MCOLN2

Column: mmc3.xlsx-fdr_mf_pp-Unnamed_114
Caption: BiNGO analysis of enriched DEGs
Genes (5): NDRG2, DOCK2, GPR137, SLC22A3, TTC39A

Column: mmc3.xlsx-fdr_mf_pp-Unnamed_116
Caption: BiNGO analysis of enriched DEGs
Genes (6): USP14, IGSF3, MYO1E, TIMM50, ZNF488, ITPKB

Column: mmc3.xlsx-fdr_mf_pp-Unnamed_117
Caption: BiNGO analysis of enriched DEGs
Genes (6): GCHFR, ODF2L, MAOB, GATD1, SLFN5, TSPAN15

Column: mmc3.xlsx-fdr_mf_pp-Unnamed_119
Caption: BiNGO analysis of enriched DEGs
Genes (7): NPHP4, BACE2, GRAMD2B, DFFB, TSHZ2, H2BC11, DENND2B

Column: mmc3.xlsx-fdr_mf_pp-Unnamed_120
Caption: BiNGO analysis of enriched DEGs
Genes (6): SS18, EIF5A2, WNT3, PTPN6, ZEB2, ABRAXAS1

Column: mmc3.xlsx-fdr_mf_pp-Unnamed_122
Caption: BiNGO analysis of enriched DEGs
Genes (7): ZNF611, IFT140, ARG2, MRAS, MOSPD1, TWIST1, KLHL29

Column: mmc3.xlsx-fdr_mf_pp-Unnamed_123
Caption: BiNGO analysis of enriched DEGs
Genes (6): CFAP263, STRN4, CCDC134, SMAP2, TMTC2, DUSP2

Column: mmc3.xlsx-fdr_mf_pp-Unnamed_124
Caption: BiNGO analysis of enriched DEGs
Genes (7): MYL12B, GAS1, FGFBP1, NOP53, TFPT, YARS1, NIPA1

Column: mmc3.xlsx-fdr_mf_pp-Unnamed_125
Caption: BiNGO analysis of enriched DEGs
Genes (7): CHST7, INPP5B, OGFRL1, TFAP2A, RECK, PLEKHO1, VWA5A

Column: mmc3.xlsx-fdr_mf_pp-Unnamed_127
Caption: BiNGO analysis of enriched DEGs
Genes (7): VPS35L, EMP1, MUC16, GSTO2, PALMD, ANGPTL4, STC2

Column: mmc3.xlsx-fdr_mf_pp-Unnamed_128
Caption: BiNGO analysis of enriched DEGs
Genes (7): AUTS2, CERK, INPP5K, ZNF114, IFT140, MCRIP1, TMC6

Column: mmc3.xlsx-fdr_mf_pp-Unnamed_130
Caption: BiNGO analysis of enriched DEGs
Genes (6): MGLL, NT5DC2, HMGA2, IGFN1, CDR2, SPHK1

Column: mmc3.xlsx-fdr_mf_pp-Unnamed_131
Caption: BiNGO analysis of enriched DEGs
Genes (6): NRIP1, OGFOD3, TRMT1L, ISG15, NIPA1, PHLPP2

Column: mmc3.xlsx-fdr_mf_pp-Unnamed_132
Caption: BiNGO analysis of enriched DEGs
Genes (7): MT1X, MAPK4, GRAMD1B, SPTBN2, VWA5A, BMP6, MIMS1

Column: mmc3.xlsx-fdr_mf_pp-Unnamed_135
Caption: BiNGO analysis of enriched DEGs
Genes (7): IFI35, PLPPR3, QPCTL, UEVLD, OAF, CARMIL2, PTGR1

Column: mmc3.xlsx-fdr_mf_pp-Unnamed_136
Caption: BiNGO analysis of enriched DEGs
Genes (5): STAC, F3, IL27RA, NIBAN1, HAGHL

Column: mmc3.xlsx-fdr_mf_pp-Unnamed_137
Caption: BiNGO analysis of enriched DEGs
Genes (6): PGM2L1, ATOSB, STK11IP, ZNF181, ICAM1, ISG20

Column: mmc3.xlsx-fdr_mf_pp-Unnamed_138
Caption: BiNGO analysis of enriched DEGs
Genes (5): ZNF180, SIRT2, PAPSS2, H1-0, INSR

Column: mmc3.xlsx-fdr_mf_pp-Unnamed_139
Caption: BiNGO analysis of enriched DEGs
Genes (5): LGALS3, SH3YL1, PRXL2B, BMP2, DDB2

Column: mmc3.xlsx-fdr_mf_pp-Unnamed_140
Caption: BiNGO analysis of enriched DEGs
Genes (7): MEIS1, FGD6, FAM20C, ALPP, MT2A, NMI, TMEM37

Column: mmc3.xlsx-fdr_mf_pp-Unnamed_141
Caption: BiNGO analysis of enriched DEGs
Genes (7): PLEKHO1, RINL, ANKEF1, PLSCR1, PDE10A, GNB4, GPNMB

Column: mmc3.xlsx-fdr_mf_pp-Unnamed_142
Caption: BiNGO analysis of enriched DEGs
Genes (6): TRIM29, GPRC5A, XPNPEP3, SC5D, FJX1, STAM

Column: mmc3.xlsx-fdr_mf_pp-Unnamed_144
Caption: BiNGO analysis of enriched DEGs
Genes (6): SSBP2, AVPI1, AGA, OAF, IFT27, PARP12

Column: mmc3.xlsx-fdr_mf_pp-Unnamed_145
Caption: BiNGO analysis of enriched DEGs
Genes (7): ABCE1, MBNL3, PARP10, GRAMD1B, NABP1, MMP17, ANPEP

Column: mmc3.xlsx-fdr_mf_pp-Unnamed_146
Caption: BiNGO analysis of enriched DEGs
Genes (6): DPYD, PIEZO2, GRAMD1A, SSBP3, CABYR, TCF4

Column: mmc3.xlsx-fdr_mf_pp-Unnamed_147
Caption: BiNGO analysis of enriched DEGs
Genes (6): PRXL2C, RCC1, NCEH1, DEGS1, CDC42EP3, SAMD9

Column: mmc3.xlsx-fdr_mf_pp-Unnamed_148
Caption: BiNGO analysis of enriched DEGs
Genes (6): AMOTL2, CCDC97, PLSCR4, FARP1, DMAC2, NMU

Column: mmc3.xlsx-fdr_mf_pp-Unnamed_150
Caption: BiNGO analysis of enriched DEGs
Genes (6): GREB1L, TAB1, HSPA1L, ADSS1, SPATS2L, CCNL2

Column: mmc3.xlsx-fdr_mf_pp-Unnamed_151
Caption: BiNGO analysis of enriched DEGs
Genes (6): NOL9, H4C8, CDC42EP2, IL7R, EPHB2, TPK1

Column: mmc3.xlsx-fdr_mf_pp-Unnamed_152
Caption: BiNGO analysis of enriched DEGs
Genes (5): SLC35E2B, ATOSB, ECEL1, CC2D1A, SLC12A6

Column: mmc3.xlsx-fdr_mf_pp-Unnamed_153
Caption: BiNGO analysis of enriched DEGs
Genes (6): KIAA0513, TECPR1, PRXL2A, ATP6V1E2, RAPGEF2, FBN1

Column: mmc3.xlsx-fdr_mf_pp-Unnamed_154
Caption: BiNGO analysis of enriched DEGs
Genes (6): SLC8B1, IQANK1, SLC12A8, PPARG, PICALM, PRXL2B

Column: mmc3.xlsx-fdr_mf_pp-Unnamed_156
Caption: BiNGO analysis of enriched DEGs
Genes (5): SNED1, PAQR7, ZNF235, ADAT2, DGLUCY

Column: mmc3.xlsx-fdr_mf_pp-Unnamed_157
Caption: BiNGO analysis of enriched DEGs
Genes (6): PHYKPL, FIG4, SPTSSA, PRR7, HIP1, CRYAB

Column: mmc3.xlsx-fdr_mf_pp-Unnamed_159
Caption: BiNGO analysis of enriched DEGs
Genes (5): NMNAT1, LAMC3, FBXO2, SLC29A3, CLIC3

Column: mmc3.xlsx-fdr_mf_pp-Unnamed_160
Caption: BiNGO analysis of enriched DEGs
Genes (6): SH3KBP1, RSAD1, VEPH1, TNFAIP3, TP53I11, SAMD9

Column: mmc3.xlsx-fdr_mf_pp-Unnamed_163
Caption: BiNGO analysis of enriched DEGs
Genes (5): ZFAND2B, COQ8B, ATL1, RERG, BCS1L

Column: mmc3.xlsx-fdr_mf_pp-Unnamed_164
Caption: BiNGO analysis of enriched DEGs
Genes (5): SEC61A2, MFSD12, CITED4, PELI2, PRXL2C

Column: mmc3.xlsx-fdr_mf_pp-Unnamed_165
Caption: BiNGO analysis of enriched DEGs
Genes (6): CENPX, BICDL1, NOTUM, LASP1, RPS27L, GAREM2

Column: mmc3.xlsx-fdr_mf_pp-Unnamed_166
Caption: BiNGO analysis of enriched DEGs
Genes (6): SIPA1L3, BCL7A, PTGS2, CAVIN1, CEP41, GNPAT

Column: mmc3.xlsx-fdr_mf_pp-Unnamed_167
Caption: BiNGO analysis of enriched DEGs
Genes (6): SNX30, MAN1A1, GOLM1, MEOX1, ZNF333, PPP1R3F

Column: mmc3.xlsx-fdr_mf_pp-Unnamed_168
Caption: BiNGO analysis of enriched DEGs
Genes (6): ROBO1, CA9, ZNF573, SMAGP, SLC7A2, CCDC80

Column: mmc3.xlsx-fdr_mf_pp-Unnamed_170
Caption: BiNGO analysis of enriched DEGs
Genes (6): GLIPR2, CAVIN3, ANKRD37, MYBL1, SRPX2, CRISPLD2

Column: mmc3.xlsx-fdr_mf_pp-Unnamed_171
Caption: BiNGO analysis of enriched DEGs
Genes (6): MT1F, SLC67A1, DGKD, CNPPD1, RFTN1, PLAGL1

Column: mmc3.xlsx-fdr_mf_pp-Unnamed_173
Caption: BiNGO analysis of enriched DEGs
Genes (6): KIF13A, KCTD12, PLEKHA6, UCP2, TUSC3, TGIF1

Column: mmc3.xlsx-fdr_mf_pp-Unnamed_176
Caption: BiNGO analysis of enriched DEGs
Genes (6): TUSC1, ZCCHC24, PRXL2A, EED, EXTL3, EPHA2

Column: mmc3.xlsx-fdr_mf_pp-Unnamed_177
Caption: BiNGO analysis of enriched DEGs
Genes (6): GRB7, SLC8B1, IRS2, BCKDHB, ZNF224, PRMT6

Column: mmc3.xlsx-fdr_mf_pp-Unnamed_178
Caption: BiNGO analysis of enriched DEGs
Genes (6): TSC22D1, MRTFA, DCBLD1, CLU, NUMBL, TP53I11

Column: mmc3.xlsx-fdr_mf_pp-Unnamed_179
Caption: BiNGO analysis of enriched DEGs
Genes (5): TMEM87B, TSC22D3, PLA2G4A, FGF2, TMEM158

Column: mmc3.xlsx-fdr_mf_pp-Unnamed_180
Caption: BiNGO analysis of enriched DEGs
Genes (6): HEG1, L3MBTL2, EGLN3, DPY19L3, NRBP2, DARS2

Column: mmc3.xlsx-fdr_mf_pp-Unnamed_181
Caption: BiNGO analysis of enriched DEGs
Genes (6): VEPH1, CENPX, SHROOM3, EPB41, TUBB6, NOG

Column: mmc3.xlsx-fdr_mf_pp-Unnamed_183
Caption: BiNGO analysis of enriched DEGs
Genes (5): TFEB, CACHD1, SMAGP, PEX2, GRB10

Column: mmc3.xlsx-fdr_mf_pp-Unnamed_184
Caption: BiNGO analysis of enriched DEGs
Genes (5): WNT7B, PARP9, SSTR1, CENPM, SLC39A6

Column: mmc3.xlsx-fdr_mf_pp-Unnamed_187
Caption: BiNGO analysis of enriched DEGs
Genes (6): CEP41, PHLDA2, UGDH, TENT5B, DCBLD1, BRIP1

Column: mmc3.xlsx-fdr_mf_pp-Unnamed_188
Caption: BiNGO analysis of enriched DEGs
Genes (5): SYNGR3, STK32B, KIAA1958, PSMB8, RAB11FIP1

Column: mmc3.xlsx-fdr_mf_pp-Unnamed_189
Caption: BiNGO analysis of enriched DEGs
Genes (6): APH1B, PHLDA3, LRRC20, ALDH5A1, ETV4, CCDC71L

Column: mmc3.xlsx-fdr_mf_pp-Unnamed_190
Caption: BiNGO analysis of enriched DEGs
Genes (5): TSPAN9, ANKRD37, TNNT1, CSGALNACT1, PSMB9

Column: mmc3.xlsx-fdr_mf_pp-Unnamed_191
Caption: BiNGO analysis of enriched DEGs
Genes (6): FCMR, MAP2K3, FAM20C, ZNF703, IRF7, SKI

Column: mmc3.xlsx-fdr_mf_pp-Unnamed_192
Caption: BiNGO analysis of enriched DEGs
Genes (6): RHOV, KCMF1, CD83, CIAO2A, SYMPK, COL3A1

Column: mmc3.xlsx-fdr_mf_pp-Unnamed_193
Caption: BiNGO analysis of enriched DEGs
Genes (6): ITPRIP, ACOX3, B4GALNT1, FABP5, RPS9, MAPT

Column: mmc3.xlsx-fdr_mf_pp-Unnamed_194
Caption: BiNGO analysis of enriched DEGs
Genes (6): RCE1, TLE2, CUEDC1, TUSC3, TAOK3, KPTN

Column: mmc3.xlsx-fdr_mf_pp-Unnamed_195
Caption: BiNGO analysis of enriched DEGs
Genes (6): RPS8, A2M, TLR3, BLVRA, CENPM, PAGE1

Column: mmc3.xlsx-fdr_mf_pp-Unnamed_196
Caption: BiNGO analysis of enriched DEGs
Genes (6): EBAG9, RPS5, SNX7, AVPI1, TUSC1, CREB5

Column: mmc3.xlsx-fdr_mf_pp-Unnamed_199
Caption: BiNGO analysis of enriched DEGs
Genes (5): ZBED4, AMIGO2, USP2, LAMA1, ZNF211

Column: mmc3.xlsx-fdr_mf_pp-Unnamed_200
Caption: BiNGO analysis of enriched DEGs
Genes (6): ZDHHC23, RPS6, B4GALNT4, CCDC28B, LAMA4, ZNF691

Column: mmc3.xlsx-fdr_mf_pp-Unnamed_201
Caption: BiNGO analysis of enriched DEGs
Genes (5): ASAP3, CEP131, RASL11A, ARHGAP44, IFI6

Column: mmc3.xlsx-fdr_mf_pp-Unnamed_202
Caption: BiNGO analysis of enriched DEGs
Genes (6): F2R, ZBTB20, CRMP1, STAT5A, SESN2, AKAP7

Column: mmc3.xlsx-fdr_mf_pp-Unnamed_203
Caption: BiNGO analysis of enriched DEGs
Genes (6): PTHLH, YES1, WWC3, NOL9, VASH2, PLOD1

Column: mmc3.xlsx-fdr_mf_pp-Unnamed_204
Caption: BiNGO analysis of enriched DEGs
Genes (6): TMEM201, RXYLT1, IL1RAP, IQSEC2, DYRK1B, GDPD5

Column: mmc3.xlsx-fdr_mf_pp-Unnamed_206
Caption: BiNGO analysis of enriched DEGs
Genes (6): KIAA0513, TAF1B, RAB30, PHLDA2, MICAL2, SAT1

Column: mmc3.xlsx-fdr_mf_pp-Unnamed_208
Caption: BiNGO analysis of enriched DEGs
Genes (6): SLCO2A1, SZT2, ZDHHC18, MKNK2, RAB27B, CXCL16

Column: mmc3.xlsx-fdr_mf_pp-Unnamed_210
Caption: BiNGO analysis of enriched DEGs
Genes (5): ATOH8, APBB2, ANLN, STK10, FKBP7

Column: mmc3.xlsx-fdr_mf_pp-Unnamed_211
Caption: BiNGO analysis of enriched DEGs
Genes (5): MSRA, ZFP69B, SESN2, FAM8A1, APBB1

Column: mmc3.xlsx-fdr_mf_pp-Unnamed_212
Caption: BiNGO analysis of enriched DEGs
Genes (6): PIM3, PTK7, NOTCH3, VASH2, SPOCK1, SPTSSA

Column: mmc3.xlsx-fdr_mf_pp-Unnamed_214
Caption: BiNGO analysis of enriched DEGs
Genes (5): ABHD4, SLC25A45, KAZN, PTK2B, ID1

Column: mmc3.xlsx-fdr_mf_pp-Unnamed_215
Caption: BiNGO analysis of enriched DEGs
Genes (6): ABHD3, PITX1, CALM3, CDPF1, EPS8L1, CBR3

Column: mmc3.xlsx-fdr_mf_pp-Unnamed_217
Caption: BiNGO analysis of enriched DEGs
Genes (5): MPP1, CD24, AP5B1, TAF12, KPNA1

Column: mmc3.xlsx-fdr_mf_pp-Unnamed_220
Caption: BiNGO analysis of enriched DEGs
Genes (5): BTBD3, GINS4, S100A2, PCSK1, ATP2B4

Column: mmc3.xlsx-fdr_mf_pp-Unnamed_221
Caption: BiNGO analysis of enriched DEGs
Genes (6): SORBS2, FAM161A, ATP2B1, NRP1, DVL1, FST

Column: mmc3.xlsx-fdr_mf_pp-Unnamed_223
Caption: BiNGO analysis of enriched DEGs
Genes (5): MAPK15, CLIP4, CSRNP2, GRHL1, ABL2

Column: mmc3.xlsx-fdr_mf_pp-Unnamed_224
Caption: BiNGO analysis of enriched DEGs
Genes (6): EOGT, IGFBP6, ADGRD1, SYNM, ZFP69B, MPP7

Column: mmc3.xlsx-fdr_mf_pp-Unnamed_225
Caption: BiNGO analysis of enriched DEGs
Genes (5): ZNF302, SELENOW, MAPK11, AXL, ECM1

Column: mmc3.xlsx-fdr_mf_pp-Unnamed_226
Caption: BiNGO analysis of enriched DEGs
Genes (6): SLC25A53, DOC2A, EEPD1, KRT15, SKIL, SRCIN1

Column: mmc3.xlsx-fdr_mf_pp-Unnamed_227
Caption: BiNGO analysis of enriched DEGs
Genes (6): AP1M2, FOXP1, MIA2, ACTC1, CIBAR1, STAC2

Column: mmc3.xlsx-fdr_mf_pp-Unnamed_228
Caption: BiNGO analysis of enriched DEGs
Genes (6): PRPF31, OLFM1, MYO15B, PLXNA3, FAM8A1, AKR1B1

Column: mmc3.xlsx-fdr_mf_pp-Unnamed_229
Caption: BiNGO analysis of enriched DEGs
Genes (6): SIDT2, INAFM1, PTPRJ, ACAP3, WDTC1, MEGF8

Column: mmc3.xlsx-fdr_mf_pp-Unnamed_230
Caption: BiNGO analysis of enriched DEGs
Genes (6): RNASEH2C, ZNF354B, ANKRD29, PCSK6, FRMD6, SAMTOR

Column: mmc3.xlsx-fdr_mf_pp-Unnamed_231
Caption: BiNGO analysis of enriched DEGs
Genes (5): ERCC1, ATP8B3, MINDY3, NAT14, FCMR

Column: mmc3.xlsx-fdr_mf_pp-Unnamed_232
Caption: BiNGO analysis of enriched DEGs
Genes (6): ARHGEF25, ITPRIP, WFS1, S100A3, SH3RF1, S100P

Column: mmc3.xlsx-fdr_mf_pp-Unnamed_233
Caption: BiNGO analysis of enriched DEGs
Genes (5): PTPRF, TROAP, SLC25A53, ZG16B, ERCC6

Column: mmc3.xlsx-fdr_mf_pp-Unnamed_234
Caption: BiNGO analysis of enriched DEGs
Genes (6): C5AR2, PYM1, CPVL, NUCKS1, ROR2, PTMS

Column: mmc3.xlsx-fdr_mf_pp-Unnamed_236
Caption: BiNGO analysis of enriched DEGs
Genes (6): RAC3, NREP, VIT, PFKFB2, CYBRD1, CCDC28B

Column: mmc3.xlsx-fdr_mf_pp-Unnamed_239
Caption: BiNGO analysis of enriched DEGs
Genes (6): SEZ6L2, LRFN3, ZNF175, FBL, BLM, CD36

Column: mmc3.xlsx-fdr_mf_pp-Unnamed_241
Caption: BiNGO analysis of enriched DEGs
Genes (6): KHDRBS3, H2AC8, MAML2, SACK1G, P4HA3, IL11

Column: mmc3.xlsx-fdr_mf_pp-Unnamed_242
Caption: BiNGO analysis of enriched DEGs
Genes (5): DLX4, SNN, H2AC6, ZFP64, GPATCH1

Column: mmc3.xlsx-fdr_mf_pp-Unnamed_244
Caption: BiNGO analysis of enriched DEGs
Genes (6): IREB2, RCAN3, TNFRSF12A, LMO1, COBLL1, EMC10

Column: mmc3.xlsx-fdr_mf_pp-Unnamed_245
Caption: BiNGO analysis of enriched DEGs
Genes (6): RNF182, NHSL3, CREM, IL15, SZT2, BACH1

Column: mmc3.xlsx-fdr_mf_pp-Unnamed_247
Caption: BiNGO analysis of enriched DEGs
Genes (5): LMO4, EPS8, PLXNB1, AKR1A1, FOXO4

Column: mmc3.xlsx-fdr_mf_pp-Unnamed_249
Caption: BiNGO analysis of enriched DEGs
Genes (6): ZMIZ1, REEP6, KCTD1, CCDC134, FBXO46, PRPF40B

Column: mmc3.xlsx-fdr_mf_pp-Unnamed_253
Caption: BiNGO analysis of enriched DEGs
Genes (5): FBXO42, ALDH3A1, RARRES1, BCL2L1, ZXDB

Column: mmc3.xlsx-fdr_mf_pp-Unnamed_254
Caption: BiNGO analysis of enriched DEGs
Genes (5): PLEKHF1, CREB3L2, PYM1, PITPNM3, NHERF2
